Paper: PMC4034710
Source: Rummagene, which extracts columns of genes from supplementary tables. Genes are given as human symbols even where the study used another organism, and not in the table's order.

Column: an006e146.pdf-2-Protein_name
Genes (24): ALDH1L1, CD68, GFAP, JMJD1C, JMJD4, JMJD6, JMJD7, JMJD8, KDM2A, KDM2B, KDM3A, KDM3B, KDM4A, KDM4B, KDM4C, KDM4D, KDM6A, KDM6B, KDM7A, KDM8, PHF2, PHF8, SLC1A2, TYW5
